Paper: PMC2734955
Source: Rummagene, which extracts columns of genes from supplementary tables. Genes are given as human symbols even where the study used another organism, and not in the table's order.

Column: v1.xml-Table_2-Differential_gene_expression_for_DD_grafts_POST_reperfusion_vs_PRE_transplant
Genes (37): ACOX2 ALB AMACR ATF3 CCL2 CCL4 CDKN1A CEBPA CXCL8 DHODH DUSP5 EIF4E2 FOS GPD1 GSTA4 HBEGF HGF HNF4A HSPA1B ICAM1 IL10 IL1B IL1RN IL4R IL6 ILF2 JUN NFKB1 NFKBIZ ODC1 PCK2 PFKFB2 PPARA SOCS3 STAT3 THRSP TNFAIP3

Column: v1.xml-Table_3-Genes_differentially_expressed_in_LD_POST_vs_LD_PRE
Genes (49): AQP9 ATRN BCL3 BCL6 C2 C5AR1 CALCA CCL18 CCL2 CCL20 CCL4 CD276 CD4 CHUK CNGA1 CRP CXCL12 DPP4 ELF3 EPHX2 ETS1 F11R FCAR FCGRT FCN1 FPR2 HLA-DRB4 IFIT1 IFIT3 IKBKG IL1RN IL33R IL4R ILF2 KLKB1 LBP LTA NFE2L1 NFKB1 NFKB2 PXMP2 RAB27A RIPK2 SKAP1 STAT3 THBS1 TLR3 TNFSF10 ZGPAT

Column: v1.xml-Table_3-Unnamed_4
Genes (51): ADORA3 ANXA1 ATRN BCL3 BCL6 BMP2 C1S C5AR1 CALCA CARD18 CCL18 CCL2 CCL20 CCL3 CCL4 CD83 CEBPB CXCL1 CXCL3 CXCL8 CXCR4 ELF3 ETS1 FCAR FCN1 FOS FPR1 FPR2 GBP1 GEM GPR183 IFIH1 IL10 IL1B IL1RN IL33R IL6 IRF1 IRF4 NFIL3 NFKB2 NLRP3 PTGS2 RELB RGS1 RIPK2 SLC11A1 SQSTM1 THBS1 TREM1 ZFP36
